Source: Rummagene, which extracts columns of genes from supplementary tables. Genes are given as human symbols even where the study used another organism, and not in the table's order.

Genes (5): C5, C4A, C3, C2, C6
Column: pcbi.1004738.s022.xlsx-Classes-GI_class
Caption: from Wormbase, Biogrid and the literature as described in the Methods section and in **S1 Table**  GIs-all with selected GI classes.(See Methods.)(XLSX)  Click here for additional data file

Paper: PMC4752231
